Gene lists read by software from the paper's tables and supplementary files (Rummagene). Names were converted to human gene symbols, whatever the organism studied; row order is not kept.

Genes (1255): A4GALT, ABLIM3, ABO, ACAA1, ACADM, ACADVL, ACAN, ACAT2, ACE, ACP1, ACP6, ACVRL1, ADA2, ADAM23, ADAMTS15, ADAMTS5, ADAMTSL1, ADAMTSL2, ADGRE2, ADGRF5, ADH1A, ADH1B, ADH1C, ADH5, ADH6, ADI1, ADIPOQ, ADM2, ADPRS, ADSS1, AFM, AGRN, AGT, AHSG, AIF1L, AKR1A1, AKR1B1, AKR7A2, AKR7A3, ALDH1A1, ALDH3A1, ALDH3B1, ALDOC, ALKBH3, ALPG, AMIGO2, AMY1A, AMY2B, ANG, ANGPT2, ANGPTL1, ANGPTL3, ANGPTL4, ANKRD27, ANTXR2, ANXA1, ANXA11, ANXA2, ANXA4, ANXA5, AOC1, AOC2, AP1G2, AP2A2, APCS, APLP2, APMAP, APOA4, APOA5, APOB, APOBEC3G, APOC1, APOF, APOH, APOL1, APOL3, APP, ARB2A, ARF4, ARFIP1, ARG1, ARHGAP25, ARHGAP45, ARHGEF25, ARL3, ARRB1, ARSA, ARSB, ART3, ART4, ASAH2, ASF1A, ASGR1, ASL, ASPH, ASPN, ASRGL1, ATP1B2, ATRN, ATXN3, B3GALT6, B3GLCT, B3GNT2, B3GNT8, B4GALT1, B4GALT2, B4GALT6, B4GALT7, BAG1, BCAN, BCHE, BDH2, BDNF, BID, BIN1, BLVRA, BMP10, BMP7, BOC, BPHL, BPI, BPIFA2, BPIFB1, BPNT2, BRSK2, BST1, BTC, BTD, BTNL9, C1QC, C1QL1, C1QTNF3, C1QTNF9, C1orf198, C4BPA, C5, C6, C7, C8G, C9, CA1, CA10, CA11, CA13, CA8, CACNA2D3, CADM1, CADM3, CALCB, CAMP, CAPG, CAPN2, CASS4, CAT, CBL, CBLN1, CBLN4, CBR1, CBR3, CCDC126, CCDC134, CCDC80, CCL14, CCL15, CCL16, CCL17, CCL18, CCL21, CCL22, CCL23, CCL25, CCL28, CCL3, CCL3L1, CCL4L1, CCL5, CCM2, CCN4, CCNH, CCS, CD109, CD14, CD160, CD177, CD200, CD200R1, CD274, CD300A, CD300C, CD33, CD36, CD4, CD46, CD48, CD55, CD58, CD59, CD5L, CD68, CD7, CD72, CD8A, CDH17, CDH5, CDHR5, CDON, CEACAM8, CEL, CELA2A, CFD, CFH, CFHR1, CFHR2, CFHR3, CFHR4, CFHR5, CFL2, CHAD, CHGA, CHGB, CHI3L1, CHI3L2, CHIT1, CHKB, CHL1, CHRD, CHRDL2, CHST11, CHST12, CHST15, CHST4, CHST9, CILP2, CINP, CKMT1A, CLEC11A, CLEC12A, CLEC1B, CLIC5, CLMP, CLN5, CLSTN1, CLSTN2, CMBL, CMPK1, CNDP1, CNN1, CNP, CNPY3, CNRIP1, CNTFR, CNTN1, CNTN4, CNTN5, CNTNAP2, COCH, COL10A1, COL15A1, COL18A1, COL2A1, COL3A1, COL6A1, COL6A2, COL6A3, COL9A1, COLEC11, COLEC12, COLGALT1, COMP, CPA4, CPB1, CPB2, CPLX1, CPN2, CPNE1, CPOX, CPQ, CPXM1, CPZ, CR2, CRABP2, CRAT, CREB3L4, CREG1, CRHBP, CRIPTO, CRISP2, CRISPLD2, CRKL, CRNN, CROT, CRTAC1, CRTAM, CRYBB1, CRYGD, CRYZ, CSF1R, CSF2RB, CSRP1, CST1, CST2, CST4, CST5, CST6, CST7, CTRB1, CTSB, CTSD, CTSH, CTSO, CTSS, CTSV, CTSZ, CX3CL1, CXCL1, CXCL10, CXCL11, CXCL12, CXCL16, CXCL5, CXCL6, CYB5A, CYB5R2, CYRIB, CYTL1, DAPK2, DARS1, DARS2, DBI, DBNL, DCLK1, DCTD, DCXR, DDX19A, DDX19B, DECR2, DEFA5, DEFB1, DHX58, DKK1, DKK3, DLD, DLK2, DLL1, DLL4, DNAJB1, DNAJB12, DNAJB14, DNAJB4, DNAJB6, DNAJB9, DNAJC10, DNAJC17, DNER, DNPH1, DPEP1, DPEP2, DPT, DPY30, DSCAM, DSG2, DTD1, DTD2, DUT, DYNLL2, EBI3, ECH1, ECHS1, ECM1, EDAR, EDIL3, EFEMP1, EFNA3, EFNA4, EFNB2, EGF, EGFLAM, EGFR, EGLN1, EIF1AD, ENDOU, ENG, ENGASE, ENO1, ENO3, ENPP2, ENPP5, ENPP6, ENPP7, ENTPD5, ENTPD6, EPB41, EPHA1, EPHA10, EPHA2, EPHA5, EPHB1, EPHB2, EPHB4, ERAP1, ESAM, ESD, ESM1, ESS2, ETFA, EVA1C, EVL, F10, F11, F13B, F2, F5, F7, FABP1, FABP2, FAH, FAIM, FAM151A, FAM171B, FAM177A1, FAM20A, FAM20B, FAM234B, FAM3B, FAM3D, FAP, FAS, FBLN1, FBLN5, FBP1, FCER2, FCGR2A, FCGR2B, FCGR3B, FCMR, FCN1, FCN2, FCRL1, FCRL3, FCRL4, FCRL6, FER, FETUB, FGFBP1, FGFR1, FGG, FGL1, FH, FHIT, FJX1, FKBP1B, FKBP2, FLII, FLRT2, FLRT3, FLT4, FMOD, FN1, FOLR2, FOLR3, FOXO3, FRZB, FSTL1, FSTL4, FTCD, FTL, FUT3, FUT5, GALNT13, GALNT16, GALP, GAS1, GAS6, GATM, GC, GCA, GCKR, GCLM, GFER, GFRA1, GFRA2, GFRAL, GFUS, GGH, GGPS1, GHR, GHRL, GKN2, GLB1, GLCE, GLO1, GLRX, GLRX2, GLRX3, GLTPD2, GM2A, GMFG, GMPR, GMPR2, GNLY, GNMT, GNPDA1, GNPTG, GOLM1, GP1BA, GP6, GPC1, GPC5, GPCPD1, GPNMB, GPX7, GRAMD1C, GRAP2, GREM1, GREM2, GRN, GSN, GSR, GSS, GSTA1, GSTO1, GSTP1, GSTT1, GSTZ1, GUK1, GXYLT1, GZMB, GZMK, GZMM, HADH, HAGH, HAMP, HAVCR1, HAVCR2, HBZ, HDGFL3, HDHD2, HDHD3, HEBP1, HEXB, HEXIM2, HGFAC, HHIP, HIBCH, HJV, HK2, HMOX1, HNRNPAB, HOMER2, HP, HPGDS, HRG, HS6ST1, HSD17B14, HSP90B1, HSPA13, HSPB1, HSPG2, HTATIP2, HTRA1, HYAL1, IBSP, ICAM1, ICAM4, IDH1, IDUA, IFI16, IFNGR1, IGDCC4, IGF1R, IGF2R, IGFALS, IGFBP1, IGFBP2, IGFBP3, IGFBP4, IGFBP5, IGFBP7, IGFLR1, IGLL1, IGLON5, IGSF3, IGSF8, IL10RB, IL12B, IL12RB1, IL15RA, IL16, IL17B, IL17RA, IL17RD, IL18BP, IL18R1, IL1R1, IL1R2, IL1RAP, IL1RN, IL22, IL22RA2, IL27RA, IL2RA, IL2RB, IL36R, IL5RA, IL6R, IL6ST, INHBB, INHBC, INSL5, INSR, IRF3, ISG15, ISLR2, ISOC1, ITGA2, ITIH1, ITIH2, ITIH3, ITIH4, ITIH5, ITLN1, ITPA, ITPKA, IVD, KCNAB2, KDR, KIAA1549L, KIR2DL4, KIR2DS2, KIR3DS1, KIRREL2, KL, KLB, KLC1, KLK10, KLK11, KLK12, KLK13, KLK14, KLK7, KLK8, KLRB1, KNG1, KPNA6, KREMEN1, KRT1, KRT20, KRT5, KYNU, LAG3, LAMC2, LAP3, LARGE1, LAYN, LBP, LCN1, LCN2, LCT, LDHA, LDHB, LDLRAP1, LEAP2, LECT2, LEFTY2, LEPR, LGALS2, LGALS3, LGALS3BP, LGALS4, LGALS9, LGALSL, LGMN, LGR4, LIFR, LILRA2, LILRA3, LILRA4, LILRA5, LILRA6, LILRB1, LILRB2, LILRB3, LINGO1, LIPN, LMAN2L, LPO, LRIG1, LRIG3, LRP11, LRP4, LRP8, LRPAP1, LRRC15, LRRC32, LSAMP, LTF, LUM, LY75, LY9, LYPD3, LYPLAL1, LYVE1, LYZ, LZIC, MAD1L1, MAGI2, MAN1A2, MAN1C1, MANEA, MANF, MANSC1, MANSC4, MAP1LC3A, MAPK13, MAPK3, MAPK8, MAPK9, MAPKAPK2, MAPRE1, MAPRE2, MARK3, MASP1, MATN2, MATN3, MATN4, MAX, MBL2, MCEE, MCEMP1, MCF2L, MDGA1, MDGA2, MDK, MET, METAP1, METTL24, MFAP2, MGAT1, MGAT2, MGAT4B, MGP, MIA, MINPP1, MMAB, MMP1, MMP10, MMP13, MMP19, MMP7, MMP8, MOB1A, MPG, MPO, MPPED2, MSMB, MSMP, MSR1, MST1, MTHFD2, MTHFS, MTHFSD, MTRF1L, MUC16, MVD, MX1, MXRA7, MYOM2, MYORG, MYZAP, NAAA, NADK, NAGK, NAGLU, NAGPA, NANS, NAPG, NAXE, NCAM1, NCAM2, NCAN, NCR1, NDE1, NDRG3, NDST1, NECTIN4, NEK7, NELL1, NFASC, NHEJ1, NID1, NID2, NIT2, NLGN1, NME2, NME4, NMRAL1, NMT2, NOG, NOTCH1, NOTUM, NPL, NPNT, NPPA, NPPB, NPTX1, NPTXR, NPW, NQO1, NQO2, NRP1, NRP2, NT5C2, NT5C3A, NT5C3B, NT5DC3, NT5E, NTF3, NTM, NTN1, NTN4, NTRK2, NUCB1, NUDCD3, NUDT1, NUDT12, NUDT2, NUDT5, OAF, OBP2B, OGN, OLFM1, OLFM2, OLFML3, OSMR, OVCA2, OXT, P4HB, PAM, PARK7, PATE4, PCBD1, PCBD2, PCDH10, PCDH9, PCNP, PCOLCE, PCOLCE2, PCSK2, PCSK7, PCSK9, PCYOX1, PDCD1LG2, PDCD5, PDCD6, PDCD6IP, PDE5A, PDGFD, PDGFRA, PDGFRB, PDGFRL, PDIA5, PDLIM1, PDLIM4, PDXK, PEAR1, PECR, PENK, PF4, PF4V1, PFKM, PGLS, PGLYRP1, PGLYRP2, PGLYRP3, PGM1, PGM2, PHPT1, PI3, PIGR, PILRA, PIP, PKDCC, PKP2, PLA2G12B, PLA2R1, PLAT, PLAU, PLAUR, PLCG1, PLCG2, PLD3, PLEK, PLEKHA1, PLEKHA7, PLG, PLOD2, PLOD3, PLTP, PLXNA1, PLXNA4, PLXNB2, PLXNC1, PLXND1, PMEL, PMM2, PMVK, PNKP, PNLIP, PNLIPRP1, PNLIPRP2, PNP, POFUT1, POGLUT3, POLM, POR, POSTN, PPA1, PPA2, PPCS, PPIC, PPID, PPT1, PRCP, PRDX1, PREP, PRG2, PRKCA, PRKCSH, PROC, PROK2, PRSS1, PRSS2, PRSS22, PRSS27, PRSS8, PRTN3, PRXL2A, PSAP, PSAPL1, PSG5, PSMB4, PSMD9, PSME1, PSME2, PTEN, PTGDS, PTGES2, PTGFRN, PTGR1, PTGR3, PTHLH, PTK7, PTN, PTPN7, PTPN9, PTPRS, PTPRU, PXDN, PYGL, QPCT, QPCTL, QSOX2, RAB1A, RAB21, RAB31, RAB6B, RAD1, RAD23B, RALB, RARRES1, RARRES2, RBP1, RBP4, RCAN1, RCN1, RECQL, REG1A, REG1B, REG3A, REG4, RELT, REN, RET, RETN, RFK, RGMA, RGMB, RGS18, RIDA, RIGI, RIPK2, RMDN1, RNASE1, RNASE2, RNASE3, RNASE4, RNASE6, RNASET2, ROBO1, ROR1, ROR2, RPE, RPL12, RPS6KA1, RRM1, RSPO1, RSPO3, RSPO4, RTN4IP1, RTN4R, RTP4, S100A12, S100A14, S100A16, S100A2, S100A4, SAA1, SAA2, SAA4, SAR1A, SARS2, SAT2, SBDS, SCARA5, SCARF1, SCARF2, SCG3, SCGB3A1, SCO2, SCUBE1, SCUBE3, SDF2, SDF2L1, SECTM1, SELE, SELENOW, SELL, SELP, SELPLG, SEMA3E, SEMA3G, SEMA4A, SEMA5A, SEMA6A, SEMA6B, SEMA7A, SEPSECS, SERPINA1, SERPINA10, SERPINA11, SERPINA12, SERPINA3, SERPINA5, SERPINA9, SERPINB1, SERPINB13, SERPINB4, SERPINB5, SERPINB8, SERPIND1, SERPINE1, SERPINE2, SERPINF1, SERPINF2, SERPINH1, SEZ6L, SF3B4, SFRP1, SFRP4, SFTPB, SFTPD, SH3BGRL2, SH3BP2, SHANK3, SHBG, SHH, SHMT1, SIAE, SIGLEC1, SIGLEC14, SIGLEC5, SIGLEC6, SIGLEC7, SIGLEC9, SIRPA, SIRPB1, SIRPG, SLAMF6, SLAMF7, SLITRK5, SLPI, SMAD1, SMAP1, SMOC1, SMOC2, SMPD1, SMPDL3A, SNAP29, SNPH, SNUPN, SNX1, SNX8, SOD3, SORCS1, SPARCL1, SPHK1, SPINK1, SPINK2, SPINK4, SPINK6, SPINK7, SPINT1, SPINT3, SPOCK2, SPOCK3, SPON1, SPON2, SPP1, SRA1, ST3GAL1, ST3GAL6, ST6GALNAC6, STAMBPL1, STARD5, STAT3, STAT6, STIM1, STUB1, STX7, SUMO3, SYK, TAC1, TAFA5, TAGLN, TAGLN2, TALDO1, TAPBPL, TBCB, TBCE, TCEA2, TCL1A, TCN1, TCN2, TEC, TEK, TEPSIN, TES, TESC, TF, TFF1, TFF3, TFPI, TFPI2, TGFBI, TGFBR3, TGM4, THBS2, THBS3, THBS4, THG1L, THSD1, THYN1, TIE1, TIGIT, TIMD4, TIMP3, TIMP4, TINAGL1, TIRAP, TLE5, TLR1, TLR2, TLR3, TMEM132A, TMEM132B, TMEM132C, TMEM132D, TMEM190, TMEM9, TNC, TNFAIP3, TNFAIP6, TNFAIP8, TNFRSF11B, TNFRSF19, TNFRSF1A, TNFRSF1B, TNFRSF21, TNFSF12, TNFSF13B, TNFSF14, TNFSF15, TNFSF8, TNR, TP53I3, TPI1, TPM4, TPSAB1, TPSB2, TPST2, TREM1, TREM2, TREML1, TREML2, TRIL, TRIM3, TRIP10, TSG101, TSSC4, TTL, TWSG1, TXNDC15, TXNDC5, TXNL4B, UAP1, UBASH3B, UBLCP1, UCMA, UGDH, UGT1A6, ULK3, UNC5C, UNC5D, UPP1, UROD, UROS, USP8, UST, VAV1, VEGFA, VEGFC, VIM, VIT, VNN2, VOPP1, VSIR, VTA1, VTN, VWA1, VWA2, VWC2, VWF, WARS1, WFDC1, WFDC2, WFIKKN1, WFIKKN2, WIF1, WWOX, XRCC4, XXYLT1, YWHAB, ZG16, ZG16B, ZYX
Column: 12890_2024_3289_MOESM1_ESM.xlsx-TableS3_MR_results-Supplementary_Table3_The_causal_effect_of_proteins_on_IPF_risk_from_Finngen_study

Genes (1393): A1BG, A2M, A2ML1, A4GALT, ABO, ACAA1, ACADM, ACAN, ACAT1, ACAT2, ACBD6, ACE, ACOT13, ACP1, ACP5, ACP6, ACTN1, ACVRL1, ACY1, ACYP2, ADA2, ADAM22, ADAM23, ADAMTS13, ADAMTS5, ADAMTSL1, ADGRE2, ADGRF5, ADGRG1, ADH1A, ADH1C, ADH4, ADH5, ADH6, ADH7, ADIPOQ, ADSS1, AFM, AGFG1, AGRN, AGRP, AGT, AHSG, AIDA, AIF1L, AK1, AKR1A1, AKR1B1, AKR1C3, AKR1C4, AKR1D1, AKR7A2, AKR7A3, ALAD, ALCAM, ALDH3A1, ALDOC, ALKBH3, ALPG, ALPP, AMBP, AMIGO2, AMY1A, AMY2A, AMY2B, ANG, ANGPT1, ANGPT2, ANGPTL1, ANGPTL3, ANGPTL4, ANTXR2, ANXA1, ANXA11, ANXA2, ANXA4, ANXA7, AOC1, AP1G2, AP2A2, APCS, APEX1, APLP1, APLP2, APMAP, APOA4, APOA5, APOBEC3G, APOC1, APOC3, APOE, APOF, APOH, APOL1, APOL3, APP, ARFIP1, ARHGAP25, ARHGAP45, ARHGDIB, ARHGEF25, ARL3, ARRB1, ARSB, ARSK, ART3, ART4, ASAH2, ASGR1, ASIP, ASL, ASPH, ASPN, ASRGL1, ATOX1, ATP1B2, ATRN, ATXN3, AZGP1, B3GAT3, B3GLCT, B3GNT2, B3GNT8, B4GALT1, B4GALT2, B4GALT6, B4GALT7, BCAM, BCAN, BCAT2, BCHE, BDH2, BDNF, BIN1, BLVRA, BLVRB, BMP1, BMPER, BOC, BOLA1, BOLA3, BPI, BPIFB1, BPNT1, BPNT2, BST1, BTD, BTNL8, C11orf68, C1QC, C1QL1, C1QTNF3, C1QTNF5, C1QTNF9, C1R, C1RL, C1S, C3, C4BPA, C5, C6, C7, C8G, C9, CA1, CA10, CA13, CA3, CA6, CAB39, CACNA2D3, CACYBP, CADM1, CADM2, CALCB, CALCOCO2, CAPG, CAPN2, CAPZA1, CARS1, CASP3, CAT, CBL, CBLN1, CBLN4, CBR1, CBR3, CCDC126, CCDC134, CCDC50, CCDC80, CCL11, CCL14, CCL15, CCL16, CCL17, CCL18, CCL21, CCL22, CCL23, CCL25, CCL3, CCL3L1, CCL5, CCL7, CCL8, CCN4, CCN5, CCNH, CCT5, CD109, CD14, CD177, CD200, CD200R1, CD209, CD274, CD300A, CD300C, CD33, CD4, CD46, CD48, CD55, CD58, CD59, CD5L, CD68, CD72, CD8A, CDCP1, CDH17, CDH5, CDHR5, CDNF, CDON, CEL, CEMIP2, CERT1, CES1, CFD, CFH, CFHR1, CFHR2, CFHR4, CFHR5, CFI, CHAD, CHGA, CHI3L1, CHI3L2, CHIT1, CHKB, CHL1, CHMP2B, CHRDL2, CHST11, CHST12, CHST15, CHST4, CHST9, CILP2, CKMT1A, CLEC11A, CLEC12A, CLEC1B, CLEC3B, CLEC4C, CLEC4G, CLIC4, CLIC5, CLINT1, CLMP, CLN5, CLPS, CLSTN1, CLSTN2, CMPK1, CNDP1, CNN1, CNP, CNPY3, CNRIP1, CNTFR, CNTN1, CNTN2, CNTN4, CNTN5, CNTNAP2, COCH, COL10A1, COL15A1, COL18A1, COL2A1, COL6A1, COL6A2, COL6A3, COLEC10, COLEC11, COLEC12, COLGALT1, COMP, CPA4, CPB1, CPB2, CPLX1, CPM, CPN2, CPNE1, CPOX, CPQ, CPXM1, CPZ, CR1, CR2, CRABP2, CRADD, CRAT, CREB3L4, CREG1, CRELD1, CRHBP, CRIPTO, CRISP2, CRISPLD2, CRK, CRKL, CRLF1, CROT, CRP, CRTAC1, CRTAM, CRYBB1, CRYZ, CSF1R, CSF2RB, CSK, CSRP1, CST1, CST2, CST3, CST4, CST5, CST6, CST7, CTRB1, CTRB2, CTSA, CTSB, CTSF, CTSH, CTSO, CTSS, CTSV, CTSZ, CX3CL1, CXCL1, CXCL11, CXCL12, CXCL16, CXCL6, CYB5A, CYB5D2, CYB5R2, DAPK2, DAPP1, DARS1, DARS2, DBI, DCLK1, DCXR, DDAH1, DDOST, DDT, DDX19A, DDX19B, DECR1, DECR2, DEF6, DEFB1, DKK1, DKK3, DKKL1, DLK1, DLK2, DLL1, DMKN, DNAJB11, DNAJB12, DNAJB4, DNAJC10, DNAJC30, DNER, DNPH1, DOK2, DPEP1, DPEP2, DPP4, DPP7, DPT, DPY30, DSC2, DSCAM, DSG2, DTD1, DTD2, DTYMK, DUSP28, DYNLL2, EBI3, ECH1, ECI1, ECI2, ECM1, EDAR, EDDM3A, EFEMP1, EFNA5, EFNB2, EGF, EGFLAM, EGFR, EIF1AD, EIF2B1, EIF5A, ELANE, EMILIN3, ENDOU, ENG, ENGASE, ENO2, ENO3, ENPEP, ENPP2, ENPP5, ENPP7, ENTPD1, ENTPD5, ENTPD6, EPB41, EPHA1, EPHA10, EPHA2, EPHA4, EPHA5, EPHB1, EPHB2, EPHB4, EPHB6, ERAP1, ERAP2, ERBB3, ERLEC1, ERO1B, ESAM, ESD, ESM1, EVL, F10, F11, F13B, F2, F5, F7, FABP1, FABP2, FABP4, FAH, FAHD1, FAIM, FAM151A, FAM171B, FAM177A1, FAM20A, FAM20B, FAM234B, FAM3B, FAM3D, FAP, FAS, FASN, FBLN1, FBLN5, FBP1, FCER2, FCGR2A, FCGR2B, FCGR3A, FCGR3B, FCMR, FCN1, FCN2, FCN3, FCRL1, FCRL3, FCRL4, FCRL6, FCRLB, FER, FERMT3, FETUB, FGF2, FGF7, FGFBP3, FGFR1, FGFR3, FGG, FGL1, FH, FHIT, FIS1, FJX1, FKBP1B, FKBP2, FKBP4, FKBP7, FLII, FLRT2, FLRT3, FLT4, FMOD, FN1, FOLH1, FOLR2, FOLR3, FREM2, FRZB, FSTL1, FSTL3, FSTL4, FUT3, FUT5, FUT8, G3BP1, GAA, GABARAPL2, GALNT16, GAS1, GAS6, GBP1, GBP2, GC, GCA, GCDH, GCKR, GCLM, GDF15, GDI2, GFRA1, GFRA2, GFRAL, GGA3, GGH, GHR, GKN2, GLCE, GLIPR2, GLO1, GLRX2, GLRX3, GLTPD2, GM2A, GMFG, GMPR, GMPR2, GNLY, GNMT, GNPNAT1, GNPTG, GNRH2, GOLM1, GP1BA, GP5, GP6, GPC1, GPC5, GPNMB, GPT, GPX1, GPX7, GRAMD1C, GRB2, GREM1, GRHPR, GRN, GSN, GSR, GSS, GSTA1, GSTM1, GSTM3, GSTM4, GSTO1, GSTP1, GSTT2B, GSTZ1, GUCA2B, GUK1, GUSB, GXYLT1, GZMK, H6PD, HADH, HAGH, HAPLN1, HAPLN4, HARS1, HAVCR1, HAVCR2, HBZ, HDGF, HDGFL3, HDHD2, HEBP1, HEXB, HEXIM1, HGF, HGFAC, HHIP, HIBCH, HINT1, HK2, HK3, HMBS, HP, HPGDS, HRG, HS3ST3B1, HS6ST1, HS6ST3, HSP90B1, HSPA13, HSPB1, HSPG2, HSPH1, HTATIP2, HTN3, HTRA1, HYAL1, IBSP, ICAM1, ICAM5, ICOSLG, IDH1, IDI1, IDI2, IDUA, IFI16, IFNAR1, IFNLR1, IGDCC4, IGF1R, IGF2R, IGFALS, IGFBP3, IGFBP6, IGFBP7, IGFLR1, IGLL1, IGLON5, IGSF3, IGSF8, IL10RB, IL11RA, IL12B, IL12RB1, IL15RA, IL16, IL17B, IL17RA, IL17RD, IL18R1, IL18RAP, IL1R1, IL1R2, IL1RAP, IL1RN, IL20RA, IL22RA2, IL27RA, IL2RA, IL2RB, IL33R, IL36R, IL5RA, IL6R, IL6ST, IL7R, IMPA1, INHBB, INHBC, INPP5B, IRAG1, IRF3, ISG15, ISLR2, ISOC1, ITGA2, ITIH1, ITIH2, ITIH3, ITIH4, ITIH5, ITPA, IVD, JAM3, JUND, KDR, KIAA1549L, KIR2DL3, KIR2DL4, KIRREL2, KL, KLB, KLK10, KLK11, KLK13, KLK14, KLK15, KLK7, KLK8, KLKB1, KLRB1, KNG1, KPNA6, KREMEN1, KRT5, KYAT3, KYNU, LAG3, LAMC2, LANCL1, LANCL2, LAP3, LAYN, LBP, LCN1, LCP1, LCT, LDHA, LDLRAP1, LEAP2, LECT2, LEFTY2, LEPR, LGALS2, LGALS3, LGALS3BP, LGALS4, LGALS9, LGALSL, LGMN, LGR4, LGR5, LHB, LIFR, LILRA2, LILRA4, LILRA5, LILRA6, LILRB1, LILRB2, LILRB3, LILRB5, LIN7B, LINGO1, LIPN, LMAN2, LMAN2L, LPO, LRIG1, LRIG3, LRP10, LRP11, LRP4, LRP8, LRPAP1, LRRC15, LRRC4C, LRRTM2, LSAMP, LTA4H, LTBP4, LUM, LY75, LY86, LY9, LYN, LYPD3, LYVE1, MAN1A2, MAN1C1, MAN2B2, MANBA, MANEA, MANF, MANSC1, MANSC4, MAP1LC3B, MAPK12, MAPK13, MAPK14, MAPK3, MAPK9, MAPKAPK2, MAPRE1, MAPRE2, MASP1, MATN2, MATN3, MATN4, MAX, MBL2, MCL1, MDGA1, MDGA2, MDH1, MDH2, MDK, MESD, MET, METAP1, METTL24, MFAP2, MFAP4, MFGE8, MFNG, MGAT2, MGAT4B, MGAT4C, MGP, MIA, MIF, MINPP1, MMAB, MMP1, MMP10, MMP12, MMP13, MMP16, MMP19, MMP2, MMP7, MMP8, MMP9, MPO, MRC1, MRC2, MSMB, MSR1, MST1, MTHFD1, MTHFS, MTHFSD, MTIF3, MUC16, MX1, MXRA7, MXRA8, MYBPC1, MYO6, MYOC, MYOM2, NAAA, NADK, NAGK, NAGLU, NAGPA, NANS, NAP1L4, NAPA, NAXE, NBL1, NCAM1, NCAM2, NCAN, NCF1, NCK2, NCR1, NDST1, NECTIN2, NEGR1, NEK7, NELL1, NEO1, NFASC, NFU1, NID1, NID2, NLGN1, NLGN2, NMB, NME2, NME4, NMI, NMRAL1, NMT2, NOG, NOTCH1, NOTCH3, NPL, NPNT, NPPB, NPTX1, NPTX2, NPTXR, NPW, NQO1, NQO2, NRP1, NRP2, NSFL1C, NT5C, NT5C2, NT5C3A, NT5C3B, NT5E, NTM, NTN1, NTN4, NTNG1, NTRK2, NTRK3, NUCB1, NUDCD3, NUDT12, NUDT2, NUDT9, OAF, OBP2B, OGN, OLA1, OLFM1, OLFM2, OLFML3, OMD, OMG, OSMR, OVCA2, OXT, P4HB, PAM, PARK7, PATE4, PCBD1, PCDH10, PCDH9, PCK1, PCNP, PCOLCE, PCOLCE2, PCSK1, PCSK2, PCSK7, PCSK9, PCYOX1, PDAP1, PDCD1LG2, PDCD5, PDCD6, PDCD6IP, PDE5A, PDGFD, PDGFRA, PDGFRB, PDGFRL, PDHX, PDIA3, PDIA5, PDLIM1, PDLIM4, PDXK, PEAR1, PEBP1, PENK, PF4, PGD, PGLS, PGLYRP1, PGLYRP2, PGLYRP3, PGM1, PGP, PHPT1, PI3, PIANP, PIGR, PILRA, PIP, PIP4K2A, PKDCC, PLA2G12B, PLA2G2A, PLA2G7, PLA2R1, PLAT, PLAU, PLAUR, PLCG1, PLCG2, PLD3, PLEK, PLEKHA1, PLEKHA7, PLG, PLTP, PLXNA1, PLXNA4, PLXNB2, PLXNC1, PLXND1, PMEL, PMM2, PNKP, PNLIPRP1, PNLIPRP2, PNP, POFUT1, POFUT3, POGLUT1, POGLUT3, POMGNT2, POR, POSTN, PPCS, PPFIA1, PPIA, PPIC, PPID, PPIE, PPIF, PPIL1, PPME1, PPP1R1A, PPP2R5A, PPT1, PRCP, PRDX1, PRDX6, PREP, PRKCA, PRKCB, PRKCSH, PROC, PROK2, PROS1, PRSS1, PRSS2, PRSS22, PRSS3, PRSS57, PRSS8, PRTN3, PSAP, PSAPL1, PSAT1, PSG1, PSG3, PSG4, PSG5, PSG7, PSG9, PSMB1, PSMB4, PSMD9, PSME2, PTGDS, PTGFRN, PTGR1, PTGR3, PTK7, PTN, PTPRJ, PTPRU, PXDN, PYGL, PZP, QDPR, QPCT, QPCTL, QSOX2, RAB1A, RAB21, RAB6B, RAC1, RAD23B, RARRES1, RARRES2, RBM17, RBP1, RBP4, RBP5, RBP7, RECQL, REG1A, REG1B, REG3A, REG3G, REG4, RELT, REN, RET, RETN, REXO2, RFK, RGMA, RGMB, RHOC, RIDA, RMDN1, RNASE1, RNASE2, RNASE3, RNASE4, RNASE6, RNASET2, RNPEP, ROBO1, ROR1, ROR2, RPE, RPIA, RPN1, RRM2B, RSPO1, RSPO3, RSPO4, RTN4R, RTP4, S100A12, S100A14, S100A16, S100A2, S100A4, S100A6, S100A7, S100A9, SAA1, SAA2, SAA4, SAR1A, SAT2, SBDS, SCARA5, SCARF1, SCARF2, SCG3, SCGB3A1, SCO2, SCUBE1, SCUBE3, SECTM1, SELE, SELENOM, SELENOW, SELL, SELP, SELPLG, SEMA3C, SEMA3E, SEMA3G, SEMA4A, SEMA4D, SEMA5A, SEMA6A, SEMA6B, SEMA7A, SERPINA1, SERPINA10, SERPINA11, SERPINA12, SERPINA3, SERPINA4, SERPINA5, SERPINA9, SERPINB1, SERPINB13, SERPINB5, SERPINB8, SERPINE1, SERPINE2, SERPINF1, SERPINF2, SERPING1, SERPINH1, SEZ6L, SFRP1, SFRP4, SFTPB, SFTPD, SH3BGRL2, SH3BGRL3, SH3BP2, SH3GLB2, SHANK3, SHBG, SHC1, SHH, SHMT1, SIGLEC12, SIGLEC14, SIGLEC15, SIGLEC5, SIGLEC6, SIGLEC7, SIGLEC9, SIRPA, SIRPB1, SIRPG, SLAMF6, SLAMF7, SLIT2, SLITRK1, SLITRK3, SLITRK5, SLITRK6, SLPI, SMAD2, SMAP1, SMOC1, SMOC2, SMPD1, SMPDL3A, SMTN, SNUPN, SNX1, SNX8, SOD3, SORD, SPARC, SPARCL1, SPATA20, SPHK1, SPINK1, SPINK2, SPINK4, SPINK5, SPINK6, SPINK7, SPINT1, SPINT2, SPINT3, SPOCK2, SPOCK3, SPON1, SPON2, SRA1, SRGN, SRI, SRL, ST13, ST3GAL1, ST3GAL6, ST8SIA6, STARD5, STAT3, STC1, STIM1, STX7, STX8, SULT1A3, SULT2A1, SUMO3, SVEP1, SWAP70, SYK, TAC1, TAGLN2, TAPBPL, TARS1, TAX1BP3, TBCB, TBCE, TBL2, TCL1A, TCN1, TCN2, TEC, TEK, TESC, TF, TFF1, TFPI, TFPI2, TGFBI, TGFBR3, TGM2, TGM4, THBS2, THBS3, THBS4, THG1L, THSD1, TIE1, TIGIT, TIMD4, TIMP2, TIMP3, TIMP4, TIRAP, TLR1, TLR3, TMEFF1, TMEM106B, TMEM132A, TMEM132B, TMEM132C, TMEM132D, TMEM190, TNC, TNFAIP6, TNFAIP8, TNFRSF11B, TNFRSF17, TNFRSF19, TNFRSF1A, TNFRSF1B, TNFRSF21, TNFRSF6B, TNFSF12, TNFSF8, TNR, TP53I3, TPI1, TPP1, TPSAB1, TPSB2, TPST1, TPST2, TPT1, TREM1, TREM2, TREML2, TRIL, TRIP10, TSG101, TSTD1, TWSG1, TXNDC12, TXNDC15, TXNDC5, TXNL4B, TXNRD1, TYMP, TYRO3, UBASH3B, UBE2F, UBE2I, UBE2K, UBE2N, UBLCP1, UCMA, UGDH, UGT1A1, UGT1A6, ULBP3, UNC45A, UNC5B, UNC5C, UNC5D, UPP1, UROD, UROS, USP15, USP8, UST, UXS1, VASN, VAV1, VEGFA, VEGFC, VIT, VNN2, VOPP1, VPS26A, VPS4A, VSIR, VTA1, VTI1B, VWA1, VWA2, VWC2, WARS1, WFDC1, WFDC5, WFIKKN1, WFIKKN2, XCL2, XPNPEP1, XRCC4, XXYLT1, YWHAB, ZFAND1
Column: 12890_2024_3289_MOESM1_ESM.xlsx-Table_S7_Instruments-Supplementary_Table7_The_cis-pQTL_instuments_for_1_426_circulating_proteins_from_ARIC_study

Genes (941): A1BG, A2M, A2ML1, ABO, ACAA1, ACADM, ACAN, ACAT1, ACAT2, ACBD6, ACOT13, ACP1, ACP5, ACP6, ACVRL1, ACY1, ADA2, ADAM23, ADAMTS5, ADGRE2, ADGRF5, ADH1A, ADH4, ADH5, ADH6, ADIPOQ, ADSS1, AFM, AGFG1, AGRP, AGT, AHSG, AIDA, AIF1L, AK1, AKR1A1, AKR1B1, AKR1C3, AKR1C4, AKR7A2, ALCAM, ALDH3A1, ALDOC, ALPG, ALPP, AMBP, AMIGO2, AMY1A, AMY2A, AMY2B, ANG, ANGPT1, ANGPT2, ANGPTL3, ANGPTL4, ANXA1, ANXA4, AP1G2, APCS, APLP1, APLP2, APMAP, APOA4, APOC3, APOE, APOF, APOH, ARHGAP25, ARHGAP45, ARHGDIB, ARHGEF25, ARL3, ARRB1, ARSK, ART3, ART4, ASAH2, ASGR1, ASIP, ASPH, ATRN, B3GAT3, B3GLCT, B3GNT8, B4GALT1, B4GALT6, B4GALT7, BCAN, BCAT2, BCHE, BDH2, BDNF, BIN1, BLVRA, BLVRB, BMP1, BMPER, BOC, BPI, BPNT1, BPNT2, BST1, C1QC, C1QTNF3, C1QTNF9, C1R, C1RL, C1S, C4BPA, C5, C6, C9, CA1, CA10, CA13, CA3, CA6, CACYBP, CADM1, CADM2, CALCOCO2, CAPG, CAPN2, CASP3, CAT, CBL, CBLN1, CBLN4, CBR1, CBR3, CCDC126, CCDC134, CCDC50, CCDC80, CCL14, CCL15, CCL16, CCL17, CCL18, CCL21, CCL22, CCL23, CCL25, CCL3, CCL3L1, CCL5, CCL7, CCL8, CCN4, CCNH, CD14, CD177, CD200, CD200R1, CD209, CD274, CD300A, CD300C, CD33, CD4, CD55, CD58, CD59, CD68, CD72, CD8A, CDH5, CDON, CEL, CEMIP2, CERT1, CES1, CFD, CFH, CFHR1, CFHR2, CFHR4, CFHR5, CHAD, CHGA, CHI3L2, CHIT1, CHKB, CHL1, CHRDL2, CHST11, CHST12, CHST15, CHST9, CILP2, CKMT1A, CLEC11A, CLEC12A, CLEC1B, CLEC3B, CLIC4, CLIC5, CLINT1, CLN5, CLSTN1, CLSTN2, CMPK1, CNDP1, CNN1, CNP, CNPY3, CNRIP1, CNTFR, CNTN1, CNTN2, CNTN4, CNTN5, COCH, COL10A1, COL18A1, COL6A1, COL6A2, COLEC11, COLEC12, COMP, CPA4, CPB2, CPM, CPN2, CPOX, CPQ, CR1, CR2, CRABP2, CRAT, CREG1, CRELD1, CRHBP, CRKL, CRLF1, CROT, CRP, CRTAM, CRYBB1, CRYZ, CSK, CST1, CST2, CST3, CST4, CST5, CST6, CST7, CTRB1, CTSF, CTSH, CTSO, CTSS, CTSV, CTSZ, CX3CL1, CXCL1, CXCL12, CXCL16, CXCL6, CYB5A, CYB5D2, DARS1, DARS2, DBI, DCLK1, DDAH1, DDOST, DDT, DDX19A, DDX19B, DEF6, DKK1, DKK3, DKKL1, DLK2, DNAJB11, DNAJB4, DNAJC10, DNAJC30, DPY30, DSCAM, DSG2, DTD1, DTD2, DTYMK, DYNLL2, EBI3, ECH1, ECI1, ECI2, ECM1, EDAR, EDDM3A, EFEMP1, EFNB2, EGF, EGFLAM, EGFR, EIF1AD, EIF2B1, EIF5A, ELANE, ENGASE, ENO3, ENPEP, ENPP2, ENPP5, ENPP7, ENTPD1, ENTPD5, ENTPD6, EPB41, EPHA1, EPHA10, EPHA2, EPHA5, EPHB2, EPHB6, ERBB3, ERLEC1, ESAM, ESD, ESM1, EVL, F2, F5, F7, FABP2, FAH, FAHD1, FAIM, FAM177A1, FAM20A, FAM20B, FAM3B, FAM3D, FAP, FAS, FBLN1, FBLN5, FBP1, FCER2, FCGR2B, FCGR3A, FCGR3B, FCMR, FCN1, FCN2, FCRL4, FCRL6, FGF2, FGFR3, FGG, FGL1, FH, FHIT, FKBP1B, FKBP2, FKBP4, FKBP7, FLII, FLRT2, FLT4, FN1, FOLH1, FOLR2, FOLR3, FRZB, FSTL1, FUT3, FUT5, FUT8, G3BP1, GABARAPL2, GALNT16, GAS6, GBP1, GBP2, GC, GCA, GCDH, GCKR, GDI2, GFRAL, GGH, GKN2, GLCE, GLIPR2, GLRX2, GLRX3, GLTPD2, GM2A, GMPR2, GNLY, GNPTG, GNRH2, GOLM1, GP1BA, GP5, GP6, GPC1, GPC5, GPNMB, GPX7, GRAMD1C, GRB2, GRHPR, GRN, GSR, GSS, GSTA1, GSTM1, GSTM3, GSTO1, GSTP1, GSTT2B, GSTZ1, GUCA2B, GUK1, GXYLT1, H6PD, HADH, HAPLN1, HARS1, HAVCR1, HAVCR2, HBZ, HDGF, HEXB, HEXIM1, HGF, HGFAC, HHIP, HIBCH, HINT1, HK2, HK3, HMBS, HP, HPGDS, HS3ST3B1, HS6ST1, HSP90B1, HSPA13, HSPG2, HTN3, HTRA1, HYAL1, ICOSLG, IDH1, IDI2, IDUA, IFI16, IGDCC4, IGF1R, IGF2R, IGFALS, IGFBP3, IGFBP6, IGFBP7, IGFLR1, IGLL1, IGSF8, IL11RA, IL12B, IL12RB1, IL15RA, IL16, IL17B, IL1R1, IL1RAP, IL22RA2, IL27RA, IL2RA, IL36R, IL5RA, IL6R, IL6ST, IMPA1, INHBC, IRF3, ISOC1, ITIH1, ITIH2, ITIH3, ITPA, IVD, KDR, KIRREL2, KLB, KLK11, KLK13, KLK15, KLK7, KLK8, KNG1, KPNA6, KREMEN1, KYNU, LAMC2, LANCL2, LAP3, LAYN, LBP, LCN1, LCP1, LCT, LDHA, LEFTY2, LEPR, LGALS2, LGALS3, LGALS3BP, LGALS9, LGALSL, LGMN, LGR5, LHB, LIFR, LILRA2, LILRA4, LILRA6, LILRB1, LILRB2, LILRB5, LIN7B, LINGO1, LIPN, LMAN2, LPO, LRIG1, LRIG3, LRP10, LRP11, LRPAP1, LRRC15, LRRTM2, LSAMP, LTA4H, LTBP4, LUM, LY86, LYPD3, LYVE1, MAN1A2, MANF, MANSC1, MAPK13, MAPK3, MAPKAPK2, MAPRE1, MASP1, MATN2, MATN3, MATN4, MAX, MBL2, MCL1, MDGA2, MDH1, MDH2, METAP1, METTL24, MFNG, MGAT4B, MGAT4C, MGP, MMAB, MMP10, MMP12, MMP13, MMP16, MMP19, MMP7, MPO, MRC1, MRC2, MSMB, MSR1, MST1, MTHFD1, MTHFS, MTHFSD, MUC16, MXRA7, MXRA8, MYBPC1, MYO6, MYOC, MYOM2, NAAA, NAGK, NAGLU, NAGPA, NANS, NAP1L4, NAPA, NAXE, NCAM1, NCAM2, NCAN, NCR1, NEGR1, NEK7, NELL1, NEO1, NFASC, NFU1, NID1, NLGN1, NMB, NME2, NME4, NMRAL1, NOG, NOTCH3, NPL, NPNT, NPTX2, NPTXR, NPW, NQO1, NQO2, NRP1, NRP2, NSFL1C, NT5C, NT5C2, NT5C3A, NT5C3B, NT5E, NTN1, NTN4, NTRK2, NTRK3, NUCB1, NUDCD3, NUDT12, NUDT2, NUDT9, OBP2B, OGN, OLA1, OLFM2, OMD, OMG, OSMR, OVCA2, OXT, PAM, PARK7, PATE4, PCBD1, PCDH10, PCK1, PCOLCE2, PCSK9, PCYOX1, PDCD1LG2, PDCD5, PDCD6, PDCD6IP, PDE5A, PDGFD, PDGFRA, PDHX, PDIA3, PDIA5, PDLIM1, PDLIM4, PDXK, PEAR1, PEBP1, PGD, PGLS, PGLYRP1, PGLYRP2, PGLYRP3, PGM1, PGP, PHPT1, PI3, PILRA, PLA2G7, PLAAT2, PLAT, PLAU, PLAUR, PLCG2, PLD3, PLEKHA7, PLG, PLTP, PLXNA1, PLXNA4, PLXNB2, PLXND1, PMEL, PMM2, PNLIPRP1, PNP, POFUT1, POFUT3, POGLUT1, POGLUT3, POR, PPCS, PPFIA1, PPIC, PPID, PPIE, PPT1, PRCP, PRDX1, PRDX6, PREP, PRKCA, PRKCB, PRKCSH, PROK2, PRSS1, PRSS22, PRSS8, PSAPL1, PSG1, PSG5, PSG7, PSG9, PSMB4, PSME2, PTGFRN, PTGR1, PTK7, PTPRJ, PTPRU, PYGL, PZP, QDPR, QPCT, QPCTL, RAB1A, RAB21, RAB6B, RAC1, RAD23B, RARRES1, RARRES2, RBM17, RBP1, RBP4, RBP5, RBP7, RECQL, REG1A, REG1B, REG3G, REG4, RELT, REN, RET, RETN, RFK, RIDA, RNASE1, RNASE3, RNASE4, RNASE6, RNASET2, ROBO1, ROR1, ROR2, RPIA, RPN1, RRM2B, RSPO1, RSPO4, RTN4R, S100A12, S100A2, S100A4, S100A6, SAA1, SAA2, SAR1A, SAT2, SBDS, SCARF1, SCARF2, SCG3, SCGB3A1, SCO2, SCUBE3, SELE, SELENOM, SELL, SELP, SELPLG, SEMA3G, SEMA4A, SEMA4D, SEMA5A, SEMA6A, SEMA7A, SERPINA1, SERPINA10, SERPINA12, SERPINA3, SERPINA5, SERPINA9, SERPINB13, SERPINB5, SERPINE2, SERPINF2, SERPING1, SFTPD, SH3BGRL3, SHANK3, SHBG, SHMT1, SIGLEC12, SIGLEC14, SIGLEC5, SIGLEC6, SIRPA, SIRPB1, SIRPG, SLAMF6, SLAMF7, SLIT2, SLITRK5, SLITRK6, SMAP1, SMOC1, SMOC2, SMPD1, SMPDL3A, SMTN, SNUPN, SNX1, SNX8, SORD, SPARC, SPHK1, SPINK1, SPINK4, SPINK5, SPINK6, SPINK7, SPINT1, SRGN, ST3GAL6, STARD5, STAT3, STC1, STIM1, STX8, SULT2A1, SUMO3, SYK, TAC1, TARS1, TAX1BP3, TBCB, TBCE, TCL1A, TCN1, TEK, TF, TFF1, TFPI, THBS2, THBS3, THBS4, THG1L, THSD1, TIE1, TIMP2, TIMP3, TIMP4, TIRAP, TLR1, TLR3, TMEFF1, TMEM106B, TMEM132A, TMEM132B, TMEM132C, TNC, TNFAIP6, TNFRSF1A, TNFRSF1B, TNFRSF21, TNFRSF6B, TNFSF12, TP53I3, TPI1, TPSAB1, TPST1, TREM1, TREM2, TREML2, TRIL, TRIP10, TXNDC12, TXNDC15, TXNDC5, TXNL4B, TYMP, UBE2I, UBE2K, UBLCP1, UCMA, UGDH, UGT1A1, UGT1A6, ULBP3, UNC45A, UNC5B, UROS, USP15, USP8, VASN, VAV1, VIT, VNN2, VOPP1, VPS26A, VPS4A, VSIR, VTI1B, VWA1, VWA2, WARS1, WFDC1, WFDC5, WFIKKN1, WFIKKN2, XPNPEP1, XRCC4, YWHAB
Column: 12890_2024_3289_MOESM1_ESM.xlsx-Table_S8_MR_results-Supplementary_Table8_The_causal_effect_of_proteins_on_IPF_risk_from_UK_Biobank

Paper: PMC11459707 (part 2 of 2)
